Paper: PMC9204470
Gene lists read by software from the paper's tables and supplementary files (Rummagene). Names were converted to human gene symbols, whatever the organism studied; row order is not kept.

Column: bpac012_supplementary_data.xlsx-Supplementary_S1-Unnamed_2; bpac012.nxml--MuTect2
Caption: which lead to 80 genes in total. The complete correlation analysis is provided in **Supplementary Table S1**  Click here for additional data file
Genes (16): PCDH15, TYK2, TP53, NYNRIN, S100A12, EVC2, CACNG7, BRD10, LRP1B, LAMC3, OR52B6, SUPT20H, PIGO, WIZ, BRINP2, TG

Column: bpac012_supplementary_data.xlsx-Supplementary_S1-Unnamed_6; bpac012.nxml--Varscan2
Caption: which lead to 80 genes in total. The complete correlation analysis is provided in **Supplementary Table S1**  Click here for additional data file
Genes (19): TBX3, CNTN5, EVC2, ZNF521, BRINP2, PAX7, ITGB8, TG, DHX8, CSMD3, PCDH15, CAD, LINC02210-CRHR1, ARHGEF11, CLMP, SNTG1, BIRC6, TAS1R2, SIPA1L3

Column: bpac012_supplementary_data.xlsx-Supplementary_S1-Unnamed_10; bpac012.nxml--Unnamed_4
Caption: which lead to 80 genes in total. The complete correlation analysis is provided in **Supplementary Table S1**  Click here for additional data file
Genes (17): PLCB1, TG, TM4SF18, TP53, XIRP2, FHIP1B, SYDE1, ADGRF4, BRSK2, OR5AS1, BRINP2, PDE11A, CAD, BRD10, ALPP, SPDYA, PCDH15

Column: bpac012_supplementary_data.xlsx-Supplementary_S1-Unnamed_14; bpac012.nxml--Unnamed_6
Caption: which lead to 80 genes in total. The complete correlation analysis is provided in **Supplementary Table S1**  Click here for additional data file
Genes (19): NOMO3, EVC2, KIF26B, ATG9B, NR2C2AP, FAM187B, CLDN20, P4HTM, EPHA3, CAD, HAUS5, OR6C76, TOP2A, CLK2, BRD10, TP53, KTN1, PCDH15, TG

Column: bpac012_supplementary_data.xlsx-Supplementary_S2-Unnamed_1
Caption: which lead to 80 genes in total. The complete correlation analysis is provided in **Supplementary Table S1**  Click here for additional data file
Genes (28): SPDYA, ALPP, OR5AS1, PDE11A, LAMC3, SYDE1, ADGRF4, CAD, BRSK2, OR52B6, TYK2, S100A12, WIZ, FHIP1B, NYNRIN, PLCB1, BRINP2, XIRP2, SUPT20H, CACNG7, BRD10, EVC2, TP53, PIGO, TM4SF18, TG, PCDH15, LRP1B

Column: bpac012_supplementary_data.xlsx-Supplementary_S2-Unnamed_6
Caption: which lead to 80 genes in total. The complete correlation analysis is provided in **Supplementary Table S1**  Click here for additional data file
Genes (34): EPHA3, TP53, NOMO3, ITGB8, P4HTM, TBX3, ZNF521, CLDN20, CSMD3, FAM187B, HAUS5, EVC2, CAD, LINC02210-CRHR1, KTN1, TAS1R2, TG, BRINP2, ATG9B, PAX7, CLK2, OR6C76, CLMP, BRD10, PCDH15, ARHGEF11, TOP2A, NR2C2AP, KIF26B, SIPA1L3, BIRC6, DHX8, SNTG1, CNTN5
